Source: Rummagene, which extracts columns of genes from supplementary tables. Genes are given as human symbols even where the study used another organism, and not in the table's order.

Genes (19): ACOT6 API5 COXFA4 CSE1L DAZAP1 DDX21 DDX6 EIF4A3 ERO1A GNPNAT1 H1-3 IGF2R NUCB1 NUDC PLEC PUF60 RPE SNRNP200 VAPA
Column: MRD-89-443-s001.docx-0-Gene_ID
Caption: The effect of MIR2**1**  Supporting information  Click here for additional data file

Genes (18): FKBP3 GCLC GLRX HSPE1 NAALAD2 NAGK PAFAH1B3 PSMB6 PSME1 QDPR SET SLC25A5 SLC25A6 TCP1 TUBB UHRF2 USP5 WEE2
Column: MRD-89-443-s001.docx-1-Gene_ID
Caption: The effect of MIR2**1**  Supporting information  Click here for additional data file

Paper: PMC9804257
